Paper: PMC11833097
Source: Rummagene, which extracts columns of genes from supplementary tables. Genes are given as human symbols even where the study used another organism, and not in the table's order.

Column: 41598_2025_89371_MOESM1_ESM.docx-3-
Genes (19): FAU, HTR1E, PSMD1, RPS13, RPS15, RPS16, RPS17, RPS18, RPS19, RPS20, RPS21, RPS23, RPS24, RPS25, RPS26, RPS27, RPS28, RPS29, RPS5
